Paper: PMC9939217
Source: Rummagene, which extracts columns of genes from supplementary tables. Genes are given as human symbols even where the study used another organism, and not in the table's order.

Column: CAM4-12-2345-s001.docx-0-Gene
Caption: at least one PGV, with 69 PGVs identified in 19 genes (Figure 2, Table **S1**)  Table S1  Click here for additional data file
Genes (14): ATM BRCA1 BRCA2 BRIP1 CDKN2A CHEK2 MITF MSH6 NF1 PMS2 RAD50 RAD51C RAD51D TP53

Column: CAM4-12-2345-s001.docx-1-Gene
Caption: at least one PGV, with 69 PGVs identified in 19 genes (Figure 2, Table **S1**)  Table S1  Click here for additional data file
Genes (13): ATM BRCA1 BRCA2 CDKN2A MLH1 MSH2 MSH6 NF1 PALB2 PMS2 PRSS1 RAD51D SPINK1
